Source: Rummagene, which extracts columns of genes from supplementary tables. Genes are given as human symbols even where the study used another organism, and not in the table's order.

Genes (7): MBOAT7, HSD17B13, PNPLA3, TM6SF2, FNDC5, FGF21, MTARC1
Column: fmed-11-1291501.nxml-Table_2-Gene

Paper: PMC10845138
